Paper: PMC12552916
Source: Rummagene, which extracts columns of genes from supplementary tables. Genes are given as human symbols even where the study used another organism, and not in the table's order.

Column: mmc4.xlsx-Sheet1-Table_S5_List_of_the_TRs_present_in_murine_homologues_of_human_TR_expansion_disease_genes_related_to_Figure_1
Genes (31): AFF3 AR ATXN1 ATXN3 ATXN7 BEAN1 CACNA1A COMP DAB1 DIP2B DMD DMPK FMR1 FOXL2 FXN GLS HTT JPH3 NIPA1 PABPN1 PPP2R2B PRDM12 RAPGEF2 RUNX2 SAMD12 TBP TCF4 TNRC6A VWA1 XYLT1 ZIC3
